Paper: PMC12664057
Gene lists read by software from the paper's tables and supplementary files (Rummagene). Names were converted to human gene symbols, whatever the organism studied; row order is not kept.

Column: main.nxml-Table_2-Gene
Genes (8): SLC6A19 BCAT2 BCKDHB SLC7A5 SLC1A5 SLC38A2 BCKDHA BCAT1
